Paper: PMC4335056 (part 2 of 3)
Source: Rummagene, which extracts columns of genes from supplementary tables. Genes are given as human symbols even where the study used another organism, and not in the table's order.

Column: pone.0116726.s002.xlsx-RAW-GENE_Official_symbol
Caption: using Venny (http://bioinfogp.cnb.csic.es/tools/venny/index.html). MaxQuant raw data output and analyses sheets can be found in **S1 Table**  TX100 Biological repeats.Data file of the comparison of the three biological repeats measured on the LTQ-FT generated by MaxQuant. In sheet 1 (“RAW”) the raw data MaxQuant analysis output is shown with two separate sheets showing the corresponding peptide count per protein (sheet 2; “Peptides”) and the LFQ values with their calculated ratios across samples (sheet 3; “LFQ ratio”). Per experiment the ratios were calculated and shown with arrows if there was a change observed (green arrow up, ≥ 2 fold increase; yellow arrow horizontal, no change; red arrow down, ≥ 2 fold decrease). Whenever an increased was observed in at least two out of the three experiments, this was indicated with a green checkmark (instead of a red cross when this was not observed. Please note that all LFQ values of 0 have been replaced by 1E-12 to avoid division by 0.(XLSX)  Click here for additional data file
Genes (1103): AARS2, AASS, ABCE1, ABCF1, ABCF2, ABHD10, ACAA2, ACAD10, ACADM, ACADSB, ACADVL, ACAT1, ACLY, ACO2, ACOT13, ACOT2, ACOT7, ACOT9, ACP1, ACSF2, ACSF3, ACSS1, ACTB, ACTBL2, ACTC1, ACTG1, ACTN1, ACTN4, ACTR1A, ACTR2, ACTR3, ADRM1, ADSS2, AFG3L2, AHCY, AHNAK, AHSA1, AHSG, AIFM1, AIMP1, AK3, AKR7A2, AKT2, ALB, ALDH18A1, ALDH1B1, ALDH2, ALDH4A1, ALDH5A1, ALDH6A1, ALDH7A1, ALDOA, ALDOC, ALG13, ANK3, ANKFY1, ANXA1, ANXA2, ANXA4, ANXA5, AP3B2, AP3D1, APOBEC3C, ARCN1, ARF1, ARF5, ARG1, ARG2, ARL1, ARL2, ASNS, ASPRV1, ASS1, ATAD3A, ATG13, ATP1A3, ATP2A2, ATP5F1A, ATP5F1B, ATP5F1C, ATP5F1D, ATP5IF1, ATP5MF-PTCD1, ATP5MG, ATP5PB, ATP5PD, ATP5PO, ATR, ATXN10, AUH, AZGP1, BCAT2, BCKDHA, BCKDHB, BCKDK, BCLAF1, BCS1L, BLM, BLMH, BLOC1S2, BLVRA, BMS1, BPHL, BRIX1, C1QBP, C9orf43, CA2, CACNA1D, CACNA1F, CACYBP, CAD, CALML5, CAMSAP3, CAND1, CAP1, CAP2, CAPZA1, CAPZA2, CAPZB, CARS2, CASP14, CAT, CBR4, CCT2, CCT3, CCT4, CCT5, CCT6A, CCT7, CCT8, CDC37, CDK1, CDSN, CEBPZ, CEP97, CFL1, CHCHD2, CHCHD3, CHD3, CIB2, CITED2, CKAP4, CKB, CLASP2, CLCC1, CLEC16A, CLNS1A, CLPP, CLPX, CLTC, CLU, CLYBL, CNPY3, COL1A2, COPA, COPB1, COPB2, COPG1, COPRS, COPS3, COQ8A, COQ8B, CORO1C, COX4I1, COX5A, COXFA4, CPNE3, CPSF6, CPT2, CRYZ, CS, CSE1L, CSK, CSN1S1, CSN2, CSN3, CSTA, CTBP2, CTNNA1, CTNNB1, CTPS1, CTSD, CTTN, CUL4B, DAP3, DARS1, DARS2, DBT, DCD, DCTN1, DCXR, DDIAS, DDOST, DDX17, DDX18, DDX19B, DDX21, DDX24, DDX28, DDX39A, DDX3X, DDX47, DDX5, DDX50, DDX54, DDX6, DGLUCY, DHRS4L2, DHX15, DHX30, DHX9, DIAPH1, DIS3, DLAT, DLD, DLST, DMD, DNAH9, DNAJA3, DNAJC10, DNAJC11, DNASE1L2, DNLZ, DNM2, DOCK4, DPM1, DPY19L1, DRG1, DSC1, DSG1, DSG3, DSG4, DSP, DSTN, DUSP14, DYNC1H1, EARS2, ECH1, ECHS1, ECI1, ECI2, EEF1A1, EEF1B2, EEF1D, EEF1E1, EEF1G, EEF2, EFTUD2, EIF2AK2, EIF2S1, EIF2S2, EIF2S3, EIF3A, EIF3B, EIF3C, EIF3D, EIF3E, EIF3F, EIF3G, EIF3H, EIF3I, EIF3L, EIF3M, EIF4A1, EIF4A3, EIF4B, EIF4G1, EIF5A, ELAC2, ELAPOR2, ELAVL1, ELMO2, EMD, ENO1, EPB41L3, EPPK1, EPRS1, ERAL1, ERC2, ERH, ERLIN2, ESD, ETFA, ETFB, EVPL, EZR, FABP4, FABP5, FAHD1, FAHD2A, FANCB, FARSA, FASN, FASTKD2, FASTKD4, FASTKD5, FBL, FBXO28, FDXR, FECH, FH, FKBP1A, FKBP4, FLAD1, FLG, FLG2, FLNA, FLOT1, FSCN1, FTSJ3, GADD45GIP1, GAPDH, GART, GATB, GATD3, GBP1, GCAT, GCDH, GCN1, GCSH, GDI2, GFM1, GFM2, GFPT1, GLDC, GLS, GLUD1, GNAS, GNL3, GOT2, GPI, GPT2, GRPEL1, GRPEL2, GRSF1, GRWD1, GSR, GSTK1, GTPBP1, GTPBP3, GTPBP4, GTPBP6, GUF1, H1-2, H1-4, H2AC6, H2AX, H2AZ1, H2BC17, H2BC18, HACD3, HADH, HADHA, HADHB, HARS2, HBB, HBD, HDHD5, HDLBP, HEATR1, HEPHL1, HIBADH, HIBCH, HINT2, HMGCL, HNRNPA0, HNRNPA1, HNRNPA2B1, HNRNPA3, HNRNPAB, HNRNPC, HNRNPD, HNRNPF, HNRNPH1, HNRNPK, HNRNPL, HNRNPM, HNRNPR, HNRNPU, HPRT1, HRNR, HSD17B10, HSD17B12, HSD17B8, HSDL2, HSP90AA1, HSP90AB1, HSP90B1, HSPA14, HSPA2, HSPA4, HSPA5, HSPA8, HSPA9, HSPB1, HSPD1, HSPE1, HSPH1, IARS1, IARS2, IBA57, IDH2, IDH3A, IDH3B, IFIT5, IGF2BP1, IKZF3, ILF3, IMMT, IMPDH2, INA, INTS4, IPO11, IPO4, IPO5, IPO8, IPO9, IQGAP1, IRS4, ISOC2, ISYNA1, ITPRID2, IVD, JAK1, JUP, KARS1, KCTD12, KCTD5, KHDRBS1, KHSRP, KIF11, KIF14, KIF5A, KIF5B, KLHL17, KPLCE, KPNA2, KPNA5, KPNB1, KPRP, KRT1, KRT10, KRT13, KRT14, KRT16, KRT17, KRT18, KRT19, KRT2, KRT23, KRT27, KRT3, KRT31, KRT32, KRT33A, KRT33B, KRT34, KRT35, KRT36, KRT37, KRT4, KRT40, KRT5, KRT6A, KRT6B, KRT6C, KRT7, KRT71, KRT73, KRT75, KRT76, KRT77, KRT78, KRT8, KRT80, KRT81, KRT82, KRT83, KRT84, KRT85, KRT86, KRT9, KRTAP11-1, KRTAP13-2, KRTAP24-1, KRTAP3-1, KRTAP3-2, KRTAP4-3, KRTAP6-1, KTN1, LAP3, LARS1, LARS2, LBR, LDHA, LDHB, LETM1, LGALS3, LGALS3BP, LMNA, LMNB1, LMNB2, LONP1, LPCAT1, LPO, LRPPRC, LRRC15, LRRK1, LTA4H, LTF, LYG2, LYPLAL1, LYRM2, LYRM7, LYZ, MACF1, MACROD1, MACROH2A1, MAP1B, MAP4, MAT2A, MATR3, MCAT, MCCC1, MCCC2, MCM3, MCM4, MCM6, MCM7, MDH2, MDN1, ME2, MED23, MEN1, METTL15, METTL17, MIF, MIPEP, MMAB, MMS19, MMUT, MOB2, MPST, MRM3, MRPL1, MRPL10, MRPL12, MRPL14, MRPL15, MRPL16, MRPL17, MRPL18, MRPL19, MRPL20, MRPL21, MRPL22, MRPL23, MRPL24, MRPL28, MRPL3, MRPL30, MRPL37, MRPL38, MRPL39, MRPL4, MRPL40, MRPL41, MRPL43, MRPL44, MRPL45, MRPL46, MRPL47, MRPL48, MRPL49, MRPL50, MRPL51, MRPL53, MRPL55, MRPS10, MRPS11, MRPS14, MRPS15, MRPS16, MRPS17, MRPS18B, MRPS2, MRPS21, MRPS22, MRPS23, MRPS24, MRPS25, MRPS26, MRPS27, MRPS28, MRPS31, MRPS33, MRPS34, MRPS35, MRPS5, MRPS6, MRPS7, MRPS9, MSH2, MSH6, MT-CO2, MTG1, MTHFD1, MTHFD1L, MTHFD2, MTIF2, MTO1, MTPAP, MYBBP1A, MYCBP, MYH10, MYH9, MYL12B, MYL6, MYO1B, MYO1C, MYO5B, MYO6, NAA25, NACA, NAMPT, NAP1L1, NAT10, NDUFA2, NDUFA5, NDUFA6, NDUFA7, NDUFA9, NDUFAF2, NDUFAF3, NDUFAF7, NDUFB4, NDUFB9, NDUFS1, NDUFS2, NDUFS3, NDUFS7, NDUFV1, NDUFV2, NDUFV3, NFS1, NIPSNAP1, NIPSNAP2, NME1-NME2, NME4, NNT, NOA1, NOC2L, NOL10, NONO, NOP2, NPM1, NR3C2, NSA2, NSF, NSUN2, NSUN4, NT5C2, NT5DC2, NT5DC3, NTPCR, NUBPL, NUDC, NUDT19, NUMA1, NUP188, NUP205, NUP85, NUP93, NXF1, OAT, OGDH, OLA1, OR2T2, OR5M3, OTUD4, OXCT1, P4HB, PA2G4, PABPC1, PADI3, PAEP, PAFAH1B1, PAFAH1B2, PAICS, PARK7, PARP1, PC, PCBP1, PCBP2, PCCA, PCCB, PCID2, PCK2, PCNA, PDCD5, PDCD6IP, PDE12, PDHA1, PDHB, PDIA3, PDIA6, PDK1, PDK2, PDK3, PDSS1, PDSS2, PELO, PES1, PFDN1, PFDN4, PFKFB2, PFKFB3, PFKL, PFKP, PFN1, PGAM5, PGD, PGK1, PHB1, PHB2, PHGDH, PHIP, PIGR, PIN4, PIP, PIP5K1C, PITRM1, PKM, PKP1, PKP3, PLA1A, PLA2G4E, PLCD1, PLOD1, PLP2, PLS3, PMPCA, PMPCB, PNPT1, POF1B, POLDIP2, POLG, POLR2G, POLR2H, POLRMT, PPA2, PPHLN1, PPIA, PPIF, PPM1A, PPM1B, PPP2R1A, PPP2R2A, PPTC7, PRDX1, PRDX2, PRDX3, PRDX4, PRDX5, PRDX6, PREP, PREPL, PRKDC, PRMT1, PRMT5, PRORP, PRPF31, PRPF6, PRPS1, PRSS3, PSMA4, PSMA5, PSMA6, PSMA7, PSMB4, PSMC1, PSMC2, PSMC3, PSMC4, PSMC5, PSMC6, PSMD1, PSMD11, PSMD12, PSMD2, PSMD3, PTBP1, PTCD3, PTGR1, PTS, PUS1, PYCR1, PYCR2, QNG1, QRSL1, RAB10, RAB18, RACK1, RAD50, RAG2, RALY, RAN, RANBP1, RANBP9, RARS1, RARS2, RBBP4, RBFA, RBM10, RBM12B, RBM14, RBM15, RBMX, RBMXL1, RCN2, RFC3, RGN, RIOK1, RNGTT, RNH1, RPF2, RPL10, RPL10A, RPL11, RPL12, RPL13, RPL13A, RPL14, RPL15, RPL18, RPL18A, RPL19, RPL21, RPL22, RPL23, RPL23A, RPL24, RPL26, RPL26L1, RPL27, RPL27A, RPL28, RPL29, RPL3, RPL30, RPL31, RPL34, RPL35A, RPL36A, RPL4, RPL5, RPL6, RPL7, RPL7A, RPL8, RPL9, RPLP0, RPLP1, RPLP2, RPN1, RPN2, RPP30, RPS10, RPS11, RPS12, RPS13, RPS14, RPS15A, RPS16, RPS18, RPS19, RPS2, RPS20, RPS21, RPS23, RPS24, RPS25, RPS27, RPS27L, RPS28, RPS29, RPS3, RPS3A, RPS4X, RPS5, RPS6, RPS7, RPS8, RPS9, RPSA, RSL1D1, RUVBL1, RUVBL2, S100A10, S100A3, S100A6, S100A7, S100A8, S100A9, SARS2, SBSN, SCGB1D2, SCYL2, SDHA, SDHAF3, SDHB, SEC16A, SEC22B, SELENBP1, SELENOI, SEMG2, SENP3, SERBP1, SERPINA1, SERPINB12, SERPINB13, SERPINB3, SERPINB5, SERPINH1, SF3A1, SF3B1, SF3B3, SF3B6, SFN, SFPQ, SFXN1, SHMT2, SLC1A5, SLC25A1, SLC25A10, SLC25A11, SLC25A13, SLC25A3, SLC25A5, SLC25A6, SLC4A8, SLIRP, SMARCA5, SMC1A, SMC2, SMC3, SMC4, SNAPIN, SNCA, SND1, SNRNP200, SNRPA1, SNRPD1, SNRPD2, SNRPD3, SNRPF, SNRPN, SOD2, SP1, SP100, SPIN1, SPIN4, SPINDOC, SPRR1A, SPRR2G, SPTAN1, SPTBN1, SQSTM1, SRP14, SRRM2, SRSF3, SSB, SSBP1, SSR3, SSR4, SSRP1, SSX2IP, ST13, STAT3, STATH, STIP1, STK38, STK38L, STMN1, STOML2, STRAP, SUCLA2, SUCLG1, SUCLG2, SUGT1, SUPT16H, SUPV3L1, SYNCRIP, TAB1, TACO1, TAF4, TAGLN2, TARDBP, TARS1, TARS2, TCHH, TCP1, TDRD1, TEFM, TFAM, TFB2M, TGM1, TGM3, TGM4, THNSL1, THRAP3, TIMM23, TIMM44, TIMM50, TKT, TLN1, TMSB4X, TNPO1, TNPO3, TOMM22, TOMM34, TOMM40, TOP2A, TOP2B, TPI1, TPM4, TRAP1, TRIM21, TRIM25, TRIM27, TRIM28, TRIP13, TRMT10C, TRMT1L, TRMT61B, TRMU, TSFM, TST, TTC27, TUBA1A, TUBA1B, TUBA1C, TUBA4A, TUBB, TUBB2A, TUBB2B, TUBB3, TUBB4A, TUBB4B, TUBB6, TUBG1, TUFM, TXN, TXNRD2, UBA1, UBC, UBE2NL, UBR2, UBR5, UQCRC1, UQCRC2, USP1, USP15, USP5, VARS1, VARS2, VBP1, VCL, VCP, VDAC2, VDAC3, VIM, VPS35, VRK1, VSIG8, VWA8, WARS1, WARS2, WDR26, WDR77, WEE1, XPO1, XPO5, XPOT, XRCC5, XRCC6, XRN2, YARS1, YARS2, YBX1, YIPF4, YOD1, YTHDC1, YWHAB, YWHAE, YWHAG, YWHAH, YWHAQ, YWHAZ, ZDBF2, ZNF292, ZNF326, ZRANB1

Column: pone.0116726.s002.xlsx-Peptides-Unnamed_1; pone.0116726.s002.xlsx-LFQ_ratio-Unnamed_1
Genes (558): AARS2, AASS, ABHD10, ACAA2, ACADM, ACADSB, ACADVL, ACAT1, ACLY, ACO2, ACOT2, ACOT9, ACTBL2, ACTG1, ACTN4, ACTR1A, AFG3L2, AHCY, AHNAK, AK3, AKR7A2, ALDH18A1, ALDH1B1, ALDH2, ALDH4A1, ALDH5A1, ALDH6A1, ALDH7A1, ALDOA, ALDOC, ALG13, ANKFY1, ANXA1, ANXA2, ANXA5, ARG1, ARG2, ASPRV1, ATAD3A, ATP5F1A, ATP5F1B, ATP5F1C, ATP5IF1, ATP5PB, ATP5PO, ATR, BCKDHA, BCKDK, BCLAF1, BLM, BLMH, C1QBP, C9orf43, CACYBP, CAD, CALML5, CAMSAP3, CAP1, CAP2, CAPZA2, CAPZB, CARS2, CASP14, CAT, CCT2, CCT3, CCT4, CCT5, CCT6A, CCT7, CCT8, CDK1, CEP97, CFL1, CHD3, CITED2, CKB, CLNS1A, CLPP, CLPX, CLTC, COL1A2, COPA, COPB2, COPRS, COPS3, COQ8A, COX4I1, COX5A, CPT2, CRYZ, CS, CSE1L, CTSD, DAP3, DARS1, DARS2, DBT, DCD, DCXR, DDX39A, DDX3X, DHX15, DHX30, DHX9, DLAT, DLD, DLST, DMD, DNAH9, DNAJA3, DNLZ, DOCK4, DSC1, DSG1, DSG4, DSP, DYNC1H1, ECH1, ECHS1, ECI1, ECI2, EEF1A1, EEF1B2, EEF1D, EEF1G, EEF2, EIF2S1, EIF3A, EIF3B, EIF3C, EIF3E, EIF3L, EIF3M, EIF4A1, EIF4B, ELAC2, ENO1, EPB41L3, EPPK1, EPRS1, ERH, ETFA, ETFB, EZR, FABP5, FARSA, FASN, FASTKD4, FDXR, FECH, FH, FKBP4, FLNA, GADD45GIP1, GAPDH, GART, GATD3, GBP1, GDI2, GFM1, GFM2, GLDC, GLS, GLUD1, GOT2, GPI, GRPEL1, GRSF1, GSTK1, H1-2, H1-4, H2AZ1, H2BC17, H2BC18, HADH, HADHA, HADHB, HARS2, HBB, HBD, HDHD5, HEPHL1, HIBADH, HIBCH, HINT2, HNRNPA1, HNRNPA2B1, HNRNPAB, HNRNPC, HNRNPD, HNRNPH1, HNRNPK, HNRNPL, HNRNPM, HNRNPU, HSD17B10, HSDL2, HSP90AA1, HSP90AB1, HSP90B1, HSPA4, HSPA5, HSPA8, HSPA9, HSPB1, HSPD1, HSPE1, IARS1, IARS2, IBA57, IDH2, IDH3A, IDH3B, IGF2BP1, IMPDH2, INA, IPO5, IPO8, IQGAP1, IRS4, ISYNA1, IVD, JAK1, JUP, KARS1, KCTD12, KCTD5, KIF11, KIF5A, KIF5B, KPLCE, KPNB1, KPRP, KRT2, KRT32, KRT6B, KRT83, KRTAP11-1, KRTAP13-2, KRTAP24-1, KRTAP3-2, LAP3, LARS1, LARS2, LDHA, LDHB, LGALS3, LGALS3BP, LONP1, LPO, LRPPRC, LRRC15, LTA4H, LTF, LYRM2, LYRM7, LYZ, MAP1B, MAT2A, MATR3, MCAT, MCCC1, MCCC2, MCM3, MCM7, MDH2, ME2, MIF, MIPEP, MMAB, MMUT, MOB2, MRM3, MRPL1, MRPL12, MRPL14, MRPL19, MRPL23, MRPL37, MRPL38, MRPL39, MRPL4, MRPL43, MRPL46, MRPL47, MRPL53, MRPS17, MRPS2, MRPS22, MRPS23, MRPS24, MRPS25, MRPS26, MRPS27, MRPS28, MRPS31, MRPS33, MRPS35, MRPS6, MRPS7, MRPS9, MTHFD1, MTHFD1L, MTHFD2, MTPAP, MYCBP, MYH10, MYH9, MYO5B, NACA, NDUFA2, NDUFS1, NDUFS2, NDUFS3, NDUFV1, NDUFV3, NFS1, NIPSNAP2, NME1-NME2, NME4, NNT, NONO, NPM1, NSUN2, NSUN4, NT5C2, NT5DC2, NUDT19, OAT, OGDH, OR2T2, OTUD4, OXCT1, P4HB, PABPC1, PAFAH1B2, PAICS, PARK7, PARP1, PC, PCBP1, PCBP2, PCCA, PCCB, PCK2, PDCD5, PDE12, PDHA1, PDHB, PDIA3, PDIA6, PDK1, PDK3, PFKFB2, PFKFB3, PFKL, PFN1, PGD, PGK1, PHB1, PHB2, PHGDH, PIP, PITRM1, PKM, PKP1, PKP3, PLCD1, PLOD1, PLS3, PMPCA, PMPCB, PNPT1, POF1B, POLDIP2, POLG, POLRMT, PPIA, PPIF, PPM1A, PPM1B, PPP2R1A, PRDX1, PRDX2, PRDX3, PRDX6, PRKDC, PRMT5, PRPF31, PRSS3, PSMA4, PSMA5, PSMA7, PSMB4, PSMC3, PSMD1, PSMD11, PSMD12, PSMD2, PSMD3, PTCD3, PTS, PUS1, PYCR2, RACK1, RAN, RANBP9, RARS1, RARS2, RBM10, RBMX, RIOK1, RPL11, RPL12, RPL13, RPL14, RPL18, RPL23, RPL24, RPL27, RPL27A, RPL3, RPL7, RPL7A, RPL8, RPLP0, RPN1, RPS10, RPS11, RPS13, RPS14, RPS15A, RPS16, RPS18, RPS19, RPS20, RPS23, RPS24, RPS25, RPS27L, RPS3, RPS4X, RPS5, RPS6, RPS7, RPS8, RPS9, RPSA, RUVBL1, RUVBL2, S100A7, S100A8, S100A9, SARS2, SBSN, SCYL2, SDHA, SDHB, SEC16A, SEC22B, SELENBP1, SEMG2, SERPINB12, SERPINB3, SERPINB5, SF3A1, SF3B3, SFN, SFPQ, SHMT2, SLC1A5, SLC25A3, SLC25A5, SLIRP, SMC3, SNCA, SND1, SNRPD2, SNRPD3, SOD2, SP1, SPIN1, SPRR1A, SPRR2G, SPTAN1, SPTBN1, SQSTM1, SRRM2, SRSF3, SSB, SSBP1, SSR3, SSRP1, ST13, STK38, STK38L, STRAP, SUCLA2, SUCLG1, SUCLG2, SUPT16H, SUPV3L1, TAB1, TACO1, TAF4, TARS1, TARS2, TCHH, TCP1, TFAM, TGM1, TGM3, THRAP3, TIMM44, TKT, TLN1, TNPO1, TOMM34, TOP2A, TRAP1, TRIM28, TRMT10C, TSFM, TUBA1A, TUBB, TUBB2B, TUBB3, TUBB4A, TUBB4B, TUBB6, TUFM, TXN, TXNRD2, UBA1, UBC, UBR5, UQCRC2, USP1, USP15, VARS2, VCL, VCP, VDAC2, VIM, VSIG8, VWA8, WARS1, WDR77, WEE1, XPO1, XRCC5, XRCC6, YARS2, YWHAE, YWHAQ, YWHAZ, ZDBF2

Column: pone.0116726.s005.xlsx-Biol_repeats_enriched_all-GENE_Official_symbol
Caption: for later comparison (see Fig. 3) is separately given alphabetically by gene name in **S4 Table**  Datasets of enriched proteins including annotations.Enriched proteins from 4-sample Venn diagrams depicted in Figs. 2–4 and demarked by a red circumference are listed here in alphabetical order by Gene Symbol (first 3 sheets). These datasets were used to generate the area-proportional Venn diagrams in Figs. 3B and 4B and associated protein lists, comparing i) the 3 biological (Biol) repeats measured on and LTQ-FT (FT) with a triplicate measurement of sample 2 (Biol 2) of the three biological repeats measured on a Q Exactive (QE) mass spectrometer (sheets: Biol FT & Biol 2 (TX100) QE, 97 proteins; Biol FT NOT QE, 71 proteins; Biol 2 FT NOT QE, 95 proteins) and ii) the Biological repeat 2 Triton X100 based method with the X-ChIP based purification method both measured on a Q Exactive instrument (sheets: TX100 & X-ChIP, 111 proteins; TX100 NOT X-ChIP, 81 proteins; X-ChIP NOT TX100, 255 proteins).(XLSX)  Click here for additional data file
Genes (167): AARS2, ABHD10, ACAA2, ACADM, ACADSB, ACAT1, ACLY, ACO2, ACOT2, ACOT9, AHCY, AKR7A2, ALDH18A1, ALDH1B1, ALDH5A1, ALDH7A1, ARG2, ATP5F1C, ATP5PO, BCKDHA, C1QBP, CAPZA2, CARS2, CCT3, CCT5, CCT7, CDK1, CLPP, CLPX, COPA, COQ8A, CS, DAP3, DARS2, DHX30, DLD, DLST, DNAJA3, ECH1, ECHS1, EEF2, EIF3A, EIF3C, EIF3L, EPRS1, ETFA, ETFB, EZR, FASN, FASTKD4, FH, GART, GATD3, GFM1, GLS, GLUD1, GOT2, GRPEL1, HADH, HADHA, HIBADH, HIBCH, HNRNPM, HSD17B10, HSDL2, HSP90AA1, HSP90B1, HSPA4, HSPA9, HSPD1, IARS1, IBA57, IDH2, IDH3A, IDH3B, IQGAP1, IVD, KCTD12, KIF5B, KPNB1, LAP3, LARS1, LARS2, LDHA, LONP1, LRPPRC, MCAT, MCCC2, MCM7, MDH2, ME2, MMAB, MMUT, MRPL38, MRPL43, MRPS2, MRPS22, MRPS23, MRPS25, MRPS27, MRPS31, MRPS6, MRPS9, MTHFD1, MTHFD1L, MTHFD2, MYH10, MYH9, MYO5B, NADK2, NDUFS1, NDUFS2, NDUFS3, NIPSNAP2, NSUN2, NT5DC2, NUDT19, OAT, OXCT1, PCBP2, PCCA, PDE12, PDHB, PDK1, PDK3, PHB2, PITRM1, PMPCA, PNPT1, POLDIP2, POLG, POLRMT, PPIF, PRDX3, PSMA7, PTCD3, PYCR2, RPL12, RPL7A, RPN1, RPS23, RPS9, RUVBL2, SARS2, SCYL2, SDHA, SF3B3, SOD2, SSBP1, SUCLA2, SUCLG2, SUPV3L1, TARS2, TCP1, TFAM, TLN1, TRAP1, TRIM28, TRMT10C, TSFM, UQCRC2, VCL, VWA8, WARS1, XPO1, YARS2, YWHAE

Column: pone.0116726.s005.xlsx-TX100_enriched_all-GENE_Official_symbol
Genes (188): AARS2, ACAA2, ACADSB, ACAT1, ACLY, ACO2, ACOT2, ACSF2, ACSF3, ACSS1, ADD1, AHCY, AKR7A2, ALDH18A1, ALDH5A1, ARG2, ATIC, ATP2A2, ATP5F1A, ATP5F1B, ATP5MF-PTCD1, ATP5PB, ATP5PO, BCKDK, CAD, CAND1, CAP1, CAPZB, CCT2, CCT3, CCT5, CCT7, CDK1, CFL1, CLPP, CLPX, COPS4, CS, CSE1L, DARS2, DBN1, DLD, DLST, DNAJA3, DPYSL3, DYNC1H1, ECH1, ECHS1, ECI2, EEF2, EIF2S1, EIF3A, EIF4G1, ELAC2, EPRS1, ERAL1, ETFA, ETFDH, FAHD1, FASN, FASTKD4, FDXR, FKBP4, GFM1, GFM2, GLS, GLUD1, GOT2, GSR, GSTK1, HADH, HADHA, HARS2, HDHD5, HIBADH, HSD17B10, HSDL2, HSP90AA1, HSP90AB1, HSPA9, HSPD1, HSPE1, HSPH1, IARS1, IARS2, IBA57, IDH3A, IDH3B, IMPDH2, IQGAP1, IVD, KCTD12, LARS2, LDHB, LETM1, LONP1, LRPPRC, LRRC47, MAP4, MCAT, MCCC1, MCCC2, MDH2, ME2, MIPEP, MMAB, MRPL46, MRPS18B, MRPS26, MRPS31, MRPS7, MRPS9, MTHFD1, MTHFD1L, MTPAP, MYH9, NDUFAF7, NDUFS1, NFS1, NIPSNAP2, NME1-NME2, NNT, NSF, NSUN2, NUBPL, NUDT19, OXCT1, PCCB, PDCD6IP, PDE12, PDK1, PFDN2, PFKP, PGD, PGK1, PITRM1, PLS3, PMPCA, PMPCB, PNPT1, POLDIP2, POLG, POLRMT, PPA1, PPIF, PPP2R1A, PRDX3, PRKDC, PSMC6, PSMD1, PSMD11, PSMD3, PSMD7, PTCD3, PYCR2, RARS2, RPL11, RPS13, SARS2, SDHA, SDHB, SHMT2, SLIRP, SMC4, SND1, SSBP1, SUCLA2, SUCLG1, SUPV3L1, TARS2, TCP1, TFAM, THNSL1, TKT, TPI1, TRAP1, TSFM, TXNRD2, UBA1, UQCRC2, VARS1, VARS2, VCL, VWA8, WARS2, XPNPEP3, YARS2, YWHAQ

Column: pone.0116726.s005.xlsx-X-ChIP_enriched_all-GENE_Official_symbol
Genes (361): AARS2, AASS, ABAT, ABCB10, ABHD10, ABHD11, ACAA2, ACAD10, ACAD9, ACADM, ACADSB, ACADVL, ACAT1, ACO2, ACOT1, ACOT13, ACOT9, ACSF2, ACSF3, ACSS1, ADPRS, AFG3L2, AK3, ALDH18A1, ALDH1B1, ALDH2, ALDH4A1, ALDH5A1, ALDH6A1, ALDH7A1, ALDH9A1, ARG2, ATP5F1B, ATP5F1D, ATP5MF-PTCD1, ATP5PB, ATP5PD, ATP5PO, ATPAF1, ATPAF2, BCAT2, BCKDHA, BCKDK, C1QBP, CARS2, CBR4, CCDC51, CDK5RAP1, CENPV, CHCHD2, CLPP, CLPX, CLU, CLYBL, COQ5, COQ6, COQ8A, COQ8B, CORO7-PAM16, COX4I1, COX5A, COX5B, CPOX, CPT2, CRYZ, CS, CSRP2, CSTA, CTSD, DAP3, DARS2, DBT, DCXR, DDX28, DGLUCY, DHTKD1, DHX30, DLAT, DLD, DLST, DMAC2L, DNAJA3, DNLZ, DTD1, EARS2, ECH1, ECHS1, ECI1, ECI2, ELAC2, ERAL1, ETFA, ETFB, FAHD1, FAHD2A, FARS2, FASTKD2, FASTKD3, FASTKD4, FASTKD5, FDXR, FECH, FH, FLAD1, FUS, GADD45GIP1, GATB, GATC, GCAT, GFM1, GFM2, GLDC, GLS, GLUD1, GOT2, GPT2, GRPEL1, GRPEL2, GRSF1, GSTK1, GTPBP10, GTPBP3, GTPBP8, GUF1, HADH, HADHA, HADHB, HAGH, HARS2, HIBADH, HIBCH, HINT1, HINT2, HMGA1, HMGCL, HSCB, HSD17B10, HSDL2, HSPA9, HSPD1, HSPE1, IARS2, IBA57, IDE, IDH2, IDH3A, IDH3B, IDH3G, ISCA1, IVD, KGD4, KYAT3, L2HGDH, LAP3, LARS2, LETM1, LONP1, LRPPRC, LRRC15, LTF, LYPLA1, LYPLAL1, LYRM2, LYRM4, LYRM7, LYZ, MACROD1, MARS2, MCAT, MCCC1, MCCC2, MDH2, ME2, METTL15, MIPEP, MMAB, MMUT, MPST, MRM3, MRPL1, MRPL10, MRPL11, MRPL12, MRPL13, MRPL14, MRPL15, MRPL17, MRPL18, MRPL19, MRPL21, MRPL22, MRPL23, MRPL24, MRPL27, MRPL28, MRPL37, MRPL38, MRPL39, MRPL4, MRPL40, MRPL41, MRPL43, MRPL44, MRPL45, MRPL46, MRPL47, MRPL48, MRPL49, MRPL53, MRPL55, MRPL58, MRPL9, MRPS10, MRPS11, MRPS12, MRPS14, MRPS15, MRPS16, MRPS17, MRPS18B, MRPS2, MRPS21, MRPS22, MRPS23, MRPS25, MRPS26, MRPS27, MRPS28, MRPS31, MRPS34, MRPS35, MRPS6, MRPS7, MRPS9, MRRF, MT-CO2, MTERF1, MTERF4, MTFMT, MTG1, MTHFD1L, MTHFD2, MTIF2, MTPAP, MTRF1, NAXE, NDUFA12, NDUFA13, NDUFA6, NDUFA9, NDUFAF3, NDUFAF4, NDUFAF7, NDUFB10, NDUFB5, NDUFB8, NDUFS1, NDUFS2, NDUFS3, NDUFS7, NDUFS8, NDUFV1, NDUFV3, NFS1, NIPSNAP1, NIPSNAP2, NIPSNAP3A, NLN, NME4, NME6, NNT, NOA1, NT5DC2, NT5DC3, NUBPL, OAT, OGDH, OXCT1, PARS2, PCCA, PCCB, PCK2, PCMT1, PDHB, PDK1, PDK2, PDK3, PDSS1, PDSS2, PITRM1, PMPCA, PMPCB, PNPT1, POLDIP2, POLG, POLG2, POLRMT, PPA2, PPIF, PPTC7, PRDX3, PRDX5, PREPL, PRORP, PSMB1, PTCD3, PTGR3, PUS1, PYCR1, PYCR2, QTRT1, QTRT2, RARS2, RBFA, RCC1L, RCC2, RPS10, RPUSD3, RTN4IP1, SARS2, SDHA, SDHAF3, SEC63, SELENBP1, SHMT2, SLIRP, SNRPE, SOD2, SPR, SSBP1, SUCLA2, SUCLG1, SUCLG2, SUPV3L1, TACO1, TARS2, TBCB, TEFM, TFAM, TFB2M, THNSL1, TIMM13, TIMM44, TMLHE, TOP3A, TRAP1, TRMT10C, TRMU, TRNT1, TSFM, TST, TUFM, TXN, TXNRD2, UQCRC1, UQCRFS1, VARS2, VSIG8, VWA8, YARS2, YBEY

Column: pone.0116726.s005.xlsx-Biol_FT_Biol_2_TX100_QE-GENE_Official_symbol
Genes (95): AARS2, ACAA2, ACADSB, ACAT1, ACLY, ACO2, ACOT2, AHCY, AKR7A2, ALDH18A1, ALDH5A1, ARG2, ATP5PO, CCT3, CCT5, CCT7, CDK1, CLPP, CLPX, CS, DARS2, DLD, DLST, DNAJA3, ECH1, ECHS1, EEF2, EIF3A, EPRS1, ETFA, FASN, FASTKD4, GFM1, GLS, GLUD1, GOT2, HADH, HADHA, HIBADH, HSD17B10, HSDL2, HSP90AA1, HSPA9, HSPD1, IARS1, IBA57, IDH3A, IDH3B, IQGAP1, IVD, KCTD12, LARS2, LONP1, LRPPRC, MCAT, MCCC2, MDH2, ME2, MMAB, MRPS31, MRPS9, MTHFD1, MTHFD1L, MYH9, NDUFS1, NIPSNAP2, NSUN2, NUDT19, OXCT1, PDE12, PDK1, PITRM1, PMPCA, PNPT1, POLDIP2, POLG, POLRMT, PPIF, PRDX3, PTCD3, PYCR2, SARS2, SDHA, SSBP1, SUCLA2, SUPV3L1, TARS2, TCP1, TFAM, TRAP1, TSFM, UQCRC2, VCL, VWA8, YARS2

Column: pone.0116726.s005.xlsx-Biol_FT_NOT_QE-GENE_Official_symbol
Genes (70): ABHD10, ACADM, ACOT9, ALDH1B1, ALDH7A1, ATP5F1C, BCKDHA, C1QBP, CAPZA2, CARS2, COPA, COQ8A, DAP3, DHX30, EIF3C, EIF3L, ETFB, EZR, FH, GART, GRPEL1, HIBCH, HNRNPM, HSP90B1, HSPA4, IDH2, KIF5B, KPNB1, LAP3, LARS1, LDHA, MCM7, MMUT, MRPL38, MRPL43, MRPS2, MRPS22, MRPS23, MRPS25, MRPS27, MRPS6, MTHFD2, MYH10, MYO5B, NDUFS2, NDUFS3, NT5DC2, OAT, PCBP2, PCCA, PDHB, PDK3, PHB2, PSMA7, RPL12, RPL7A, RPN1, RPS23, RPS9, RUVBL2, SCYL2, SF3B3, SOD2, SUCLG2, TLN1, TRIM28, TRMT10C, WARS1, XPO1, YWHAE

Column: pone.0116726.s005.xlsx-Biol_2_QE_NOT_FT-GENE_Official_symbol
Genes (93): ACSF2, ACSF3, ACSS1, ADD1, ATIC, ATP2A2, ATP5F1A, ATP5F1B, ATP5MF-PTCD1, ATP5PB, BCKDK, CAD, CAND1, CAP1, CAPZB, CCT2, CFL1, COPS4, CSE1L, DBN1, DPYSL3, DYNC1H1, ECI2, EIF2S1, EIF4G1, ELAC2, ERAL1, ETFDH, FAHD1, FDXR, FKBP4, GFM2, GSR, GSTK1, HARS2, HDHD5, HSP90AB1, HSPE1, HSPH1, IARS2, IMPDH2, LDHB, LETM1, LRRC47, MAP4, MCCC1, MIPEP, MRPL46, MRPS18B, MRPS26, MRPS7, MTPAP, NDUFAF7, NFS1, NME1-NME2, NNT, NSF, NUBPL, PCCB, PDCD6IP, PFDN2, PFKP, PGD, PGK1, PLS3, PMPCB, PPA1, PPP2R1A, PRKDC, PSMC6, PSMD1, PSMD11, PSMD3, PSMD7, RARS2, RPL11, RPS13, SDHB, SHMT2, SLIRP, SMC4, SND1, SUCLG1, THNSL1, TKT, TPI1, TXNRD2, UBA1, VARS1, VARS2, WARS2, XPNPEP3, YWHAQ

Column: pone.0116726.s005.xlsx-TX100_X-ChIP_QE-GENE_Official_symbol
Genes (109): AARS2, ACAA2, ACADSB, ACAT1, ACO2, ACSF2, ACSF3, ACSS1, ALDH18A1, ALDH5A1, ARG2, ATP5F1B, ATP5MF-PTCD1, ATP5PB, ATP5PO, BCKDK, CLPP, CLPX, CS, DARS2, DLD, DLST, DNAJA3, ECH1, ECHS1, ECI2, ELAC2, ERAL1, ETFA, FAHD1, FASTKD4, FDXR, GFM1, GFM2, GLS, GLUD1, GOT2, GSTK1, HADH, HADHA, HARS2, HIBADH, HSD17B10, HSDL2, HSPA9, HSPD1, HSPE1, IARS2, IBA57, IDH3A, IDH3B, IVD, LARS2, LETM1, LONP1, LRPPRC, MCAT, MCCC1, MCCC2, MDH2, ME2, MIPEP, MMAB, MRPL46, MRPS18B, MRPS26, MRPS31, MRPS7, MRPS9, MTHFD1L, MTPAP, NDUFAF7, NDUFS1, NFS1, NIPSNAP2, NNT, NUBPL, OXCT1, PCCB, PDK1, PITRM1, PMPCA, PMPCB, PNPT1, POLDIP2, POLG, POLRMT, PPIF, PRDX3, PTCD3, PYCR2, RARS2, SARS2, SDHA, SHMT2, SLIRP, SSBP1, SUCLA2, SUCLG1, SUPV3L1, TARS2, TFAM, THNSL1, TRAP1, TSFM, TXNRD2, VARS2, VWA8, YARS2

Column: pone.0116726.s005.xlsx-TX100_NOT_X-ChIP_QE-GENE_Official_symbol
Genes (79): ACLY, ACOT2, ADD1, AHCY, AKR7A2, ATIC, ATP2A2, ATP5F1A, CAD, CAND1, CAP1, CAPZB, CCT2, CCT3, CCT5, CCT7, CDK1, CFL1, COPS4, CSE1L, DBN1, DPYSL3, DYNC1H1, EEF2, EIF2S1, EIF3A, EIF4G1, EPRS1, ETFDH, FASN, FKBP4, GSR, HDHD5, HSP90AA1, HSP90AB1, HSPH1, IARS1, IMPDH2, IQGAP1, KCTD12, LDHB, LRRC47, MAP4, MTHFD1, MYH9, NME1-NME2, NSF, NSUN2, NUDT19, PDCD6IP, PDE12, PFDN2, PFKP, PGD, PGK1, PLS3, PPA1, PPP2R1A, PRKDC, PSMC6, PSMD1, PSMD11, PSMD3, PSMD7, RPL11, RPS13, SDHB, SMC4, SND1, TCP1, TKT, TPI1, UBA1, UQCRC2, VARS1, VCL, WARS2, XPNPEP3, YWHAQ
